Paper: PMC1851391
Gene lists read by software from the paper's tables and supplementary files (Rummagene). Names were converted to human gene symbols, whatever the organism studied; row order is not kept.

Column: bcr1649-S2.xls-Sheet1-Unnamed_4
Caption: Additional File 2An Excel file containing the top 200 genes list generated for the immunohistochemically CK5/14-positive ER-negative breast cancers. The membrane association is defined  Click here for file
Genes (129): ABCB10, ABCC6, ABHD5, ACAA2, ACSS1, ACVR1B, ADAMTS7, ADAR, AGR2, ALG13, AMD1, ANP32E, ANXA8, ASB6, ATG12, ATP1B3, ATP5F1C, BDKRB2, BMP4, BTBD10, CCNA2, CDC123, CEACAM1, CENPN, CERS6, CHMP1B, CPEB4, CREB1, CREB3L4, CRYAB, CSNK1D, DNAJB6, DPF1, DSP, DUSP5, EGFR, EGLN2, EIF3E, ELAC1, ENPP1, ERBB2, GABRP, GALNT13, GATA2, GDI2, GOLGA1, GOLM1, GOPC, GRAMD1A, H4C2, H4C3, HID1, HOXB2, IMPA2, IQCE, IQSEC1, JRKL, KAT2B, KIAA1586, KLK6, LDB3, LSM6, MAPK14, MDH1, MLPH, MPZL2, MTPAP, MYEF2, MYL4, NDUFAF4, NETO2, NIP7, NOA1, NOVA1, NPDC1, NR2F1, NRM, PAK1IP1, PELI1, PFKP, PIK3C2B, PLEKHF2, PLXDC2, PSMB7, RAB17, RABEP1, RALGPS2, RBCK1, RGS11, RIOK1, ROM1, SAP30, SATB2, SCHIP1, SEC16A, SEL1L, SFMBT1, SH3BGRL, SLC13A5, SLC16A2, SLC16A6, SLC2A1, SLC2A10, SLC9A6, SMAD3, SMAD4, SNX9, TBX3, TFF1, THAP11, TIGD2, TM4SF1, TMEM268, TOM1L2, TP53INP1, TRIM29, TSC1, TUBA4A, TUSC3, UBE2K, USP20, UTP11, UTP4, VRK2, WFS1, WWP1, XBP1, XPA, ZNF511
